Paper: PMC11807224
Source: Rummagene, which extracts columns of genes from supplementary tables. Genes are given as human symbols even where the study used another organism, and not in the table's order.

Column: 41413_2024_386_MOESM6_ESM.xlsx-Table_S5-Unnamed_1
Genes (1146): TEP1, COG2, LGMN, SKP1, NCAPH, BCAS3, AGRN, ADGRE5, SGCE, ADAMTSL1, HNRNPAB, ADGRA2, MTHFD2, MARK2, IFT140, RNF114, MAN2C1, NF1, AKR1C3, RO60, CPNE7, TMED5, VKORC1L1, CFH, H1-1, SNX12, GLA, PRDX6, TNS2, PITRM1, IGF1R, FBLN2, SDCBP, DENND4C, CDC42BPB, ADAM17, NFS1, RIGI, MPDU1, ARSA, PAG1, TPM2, IVNS1ABP, NDUFAF3, LARP4, EFR3A, HMGA2, SRSF3, TRIP10, NCAM2, MRPS5, MRC2, PI4KA, C2CD5, PRKAB1, RNASET2, SGCD, PCCA, PAK4, EXTL2, MYL1, ITGA11, SRSF9, CNOT10, TMEM14C, YME1L1, FABP3, POFUT4, SNRPF, DNMBP, ATE1, ANAPC5, TMEM119, PTTG1IP, EDIL3, AKAP13, ABL1, HMBS, RING1, CRYBG1, SUN1, POLR1D, MACROH2A1, USP9X, WNT16, RPS17, FHL3, LACC1, EXOSC10, AGPAT4, IGFBP7, RELA, MELTF, MTX2, PTEN, SERPING1, AKAP8, DPF2, MARCKSL1, TFRC, PITPNC1, FKBP8, MVK, DTNBP1, CDH2, MRPS23, ATP6AP2, NFKB2, CYP20A1, CAMK2G, CD46, LEO1, FILIP1L, SERPINF1, NOTCH3, LAMB2, GUSB, FST, SNX9, MRE11, GNG2, ERBIN, NLRX1, PVR, YIF1A, DCAKD, SEC23B, NCDN, SNU13, CSRP2, RECQL, SYDE1, SNX6, GTPBP4, FDPS, COL1A2, ACACA, NRM, ACTR10, MCAM, BGN, MOCS3, RNF40, HTRA1, SLC25A5, ATL1, ANXA1, ABCB1, NAGLU, CFL2, SRC, GOT2, CCDC51, NPM1, PSD3, HSD17B11, ELMOD2, USP10, S100A13, SLIT3, ITGB1, WWTR1, PAIP1, TBC1D8B, COX20, NUP205, EPHX1, DLG1, PPOX, DIP2C, CCN2, SIPA1L1, PIP5K1C, KLHL42, STON1, MX2, NFXL1, NDUFAF4, SATB2, CTSZ, PRCP, NUCLEOLIN, CHAMP1, UBL5, MINDY2, RPS21, ARHGEF12, SP100, PLCD1, PARVA, CALHM5, MRPL52, SH3D19, TMEM201, CARS2, BYSL, GSN, WIPI1, SH3PXD2B, ULBP3, TGFBI, STK10, LEMD3, LCMT1, FAT1, MT-ND5, RPTOR, INA, KYNU, ARHGAP22, SRR, SEC24B, DDAH2, ARMCX2, ABCA8, MMP2, FADS1, ATP1B1, H3-7, AGL, SLC4A4, CTHRC1, IDI1, ITGA6, TRAM1, TNFRSF10B, OXA1L, CNNM3, SMCHD1, SLC12A7, ASAH1, SH3BGRL3, SNRPD1, CYBC1, SBF1, INPP5K, BRAT1, FMNL2, CTPS1, UAP1, IRF2BP1, PFN1, LRRN4CL, ATP8B2, PRKAR2B, WDR18, DPP7, NUDT3, TRIM38, SNX2, STK3, TSLIG3B, NOL9, TGFBR1, TMEM120A, MAP4K4, OAT, CHUK, AKR1C1, LARP4B, MAP1S, HEG1, NUCB1, SAR1A, LOXL1, JPT2, SLC2A3, NHERF1, ALDOC, JAM3, SV2A, MLYCD, TAF15, ABRAXAS2, RAB43, GNL3, TENM3, LRRFIP1, EIF6, EHBP1L1, BACC1, PIK3C2A, LYAR, RHEB, NOP10, EMILIN1, CASP1, UBL7, AMPH, NPM3, CTCF, CTBP2, PHIP, FLNC, ACSS3, PTGES, RRP9, DCN, TIMP1, PPL, GNB2, ERCC2, PLCD3, GMFG, MYCBP2, NEK6, FBN2, MIMS2, PAICS, SLC23A2, LAMP2, CBFB, PLEKHA5, CALHM2, WDFY1, BBS1, BKGD, ALDH3B1, SNX17, ACBD6, IDUA, PTPN13, AKR1A1, FASN, FADS2, SULF2, ARVCF, NAP1L1, PIH1D1, VPS26C, CISD2, CCDC22, WNT5A, TOR1AIP2, DPYSL3, INSR, SMC4, EPB41, CBL, SMARCA2, UBE2J1, ANAPC1, ITPR2, MYO1D, TRAP1, HDAC6, MRPL12, SNAP29, VMA21, CYBRD1, RIOX1, AASS, LTBP3, DNAJC21, RICTOR, HEATR5A, HDAC2, HLA-B, LEPROT, SLC38A10, RETREG3, LMAN1, SLC27A1, LOXL2, CNTNAP1, EPM2AIP1, LTV1, AHCTF1, MIX23, TRAPPC5, GRPEL1, S1PR2, L3HYPDH, ICMT, RCC2, TMEM68, PCCB, OXR1, SNX27, ATP5MJ, PELP1, POGLUT2, SCO2, GNPDA2, COL8A1, SLC3A2, CEP41, NOTCH1, PTK7, NAMPT, NDUFC2, RMDN2, SCARA3, INTS3, DOCK10, COL14A1, NUP85, HNRNPH2, LUM, PFAS, ADA, ARSB, DHCR24, NMNAT1, FARP1, NECTIN3, MCM2, RFTN2, NCEH1, MCM3, GSTT2B, LAMC1, EFEMP2, ARPC1A, SLC44A1, VCAM1, CCN1, JAGN1, EEA1, CDC23, GHDC, ADIRF, HFE, TAX1BP3, CLUH, BDH2, GSR, PRKACB, VAC14, TTC28, APPL2, CHID1, MGAT5, PTX3, ALDH1A3, ARF5, NUP188, CHCHD6, GID8, SPIN1, CPNE2, NOL6, POGZ, GALNT1, TBC1D9B, CRELD1, PTGIS, TTC13, DYNLT1, RPS28, CTSK, TRIM47, NLN, SMARCB1, RPS13, VPS50, HMGCS1, TBK1, IFIT5, UAP1L1, PALS1, AAMDC, CRTAP, DYNC2H1, BLOC1S5, DVL2, TRAPPC4, ANKLE2, PCDHGB5, SLC7A1, SMC2, PPP3R1, MRPL23, GALK1, SLMAP, GLT8D2, LRRC8E, LSS, SLC11A2, TSC1, NOP58, STK17B, INPP5A, ITGA3, PPP3CB, SNCA, PROCR, MXRA8, TOP2B, TOR1AIP1, RANBP9, SLC39A14, SBF2, AP3D1, CTBP1, THBS1, PTGS1, ANO6, PTPRK, FKBP7, H3C15, SAMHD1, GFER, INTS7, NID1, VASN, MYH10, OSMR, NAAA, EPB41L1, MICAL2, WDR6, SGTB, EXT1, SYAP1, RABL2B, TM9SF1, TMEM263, GALNT4, TRAPPC11, MRPL27, QNG1, RBMS2, RRAGA, GLB1, RBM15, VWA5A, TTC7A, TMX2, UROD, STX16, PPP1R12C, FBXL20, WDR20, TMX4, PRKAA1, KCTD12, RABEP1, CNPY4, APOE, COX5B, CAMLG, THBS2, TFIP11, HMGA1, HSPG2, PPP6R2, TPP1, EFHD2, TFPI2, LMOD1, SLC29A1, HS1BP3, TYMP, COG6, EZR, ARL1, STAT3, AGO2, SEPTIN5, PHLDB2, WNT5B, SAR1B, GPC1, MGARP, PITPNA, LMAN2, GALNT2, CLDND1, VASP, SYVN1, ITGBL1, SASH1, BLMH, OXSR1, SACS, TJP2, NAXD, TRAPPC10, VEZF1, RANBP6, GAPDH, CCBE1, HGSNAT, SPPL2B, PRKAR2A, SQLE, PPP2R2D, ARHGEF40, DHRS7B, ITFG1, TNFRSF11B, PLSCR4, FECH, FTSJ1, DNMT1, ANTXR1, PLXNC1, DHX38, POSTN, HEBP1, CYCS, NID2, ACE, PCBP3, RALBP1, H6PD, RNF31, PACS1, LBR, GORAB, BCCIP, FN1, VPS52, SYNE3, CARMIL1, RAB9A, ITGB3, MAPK9, SHFL, SNX5, HNMT, PCID2, ADAM10, ENTPD1, MT-CO3, ALDH1L2, EVA1B, NDUFB5, LAMA4, STMN1, TRPA1, KCNMA1, MRPL53, RAB32, BICC1, SMPD4, WDR37, OPLAH, TRMT11, IQGAP3, CHORDC1, IFT122, PCYT2, SENP3, MRPS12, PRKAG1, TLR3, ABCC1, SCARF2, MAN2B1, GALNS, ATAD3B, NDUFAF1, MICU1, PRRC2A, RGS19, TMEM65, NT5E, H1-0, RPL7L1, VRK2, LTBP4, UBXN6, DIPK1A, NMI, F2R, RANBP1, MCM6, HEXA, VAMP5, TMLHE, ISOC2, RAC1, CAV2, B2M, ACLY, NDUFB6, STARD3, TTC17, RALGPS2, SERINC1, STEAP1, WDR12, TBCK, NQO1, HEPH, VPS16, GNG10, CCDC93, MBD1, FARP2, TCERG1, FCHO2, FAM234A, COL4A2, TXNIP, COL16A1, ACVR1, CCZ1, NUCKS1, UBXN1, MMP24OS, MYADM, SLC39A7, LSM4, SAMD4B, SRSF4, PPP1R21, NFU1, EEF2K, NUP35, SDC4, S100A8, CDC42BPA, OBSL1, GJA1, ZZEF1, CSPG4, ITPRIP, TGFBR2, RAB29, SGCB, GMDS, BCAP29, CLPB, BMP1, LYRM7, C2CD2, TFPI, VPS35L, GOLM1, SDC2, TLE1, CD59, PRKD1, BTF3, TMSB4X, MKRN2, PTDSS2, BTN3A1, OSBPL3, SHMT2, DOCK1, H1-10, ENPP1, ANKFY1, TNC, RAD50, TMEM167A, RAB31, MOCOS, ZNF384, ARMCX1, RAB3B, MVD, KANK2, SIAE, SYNC, CPD, FDX2, ZKSCAN1, GPX7, LOXL3, COXFA4, CARD19, CCDC124, PPIF, TSPAN6, PCOLCE, CD14, STEAP2, GULP1, UBLCP1, TMBIM6, SIN3A, CPQ, RCN2, NEO1, EML3, PDS5B, POLR2D, M6PR, IRGQ, TAMM41, GPX3, MAN2B2, GBA1, EML1, PRKRA, FABP5, SMS, PTGFRN, VIPAS39, SNAPIN, PLCB3, TGFBR3, XXYLT1, ZNF22, NDUFAF2, ALDH1B1, VKORC1, RRAGC, PENK, MCM5, HM13, TBC1D10A, AMFR, STAT2, NEMF, PBRM1, HMGCL, AP5Z1, DAPK3, MINPP1, ORMDL1, NELFA, ACTBL2, VPS26A, UTP14A, PLXND1, AMPD2, TLN2, STEAP3, ATP13A1, RRM1, NUP155, MYL6B, RPS14, EGFR, RALB, RPL22L1, PALM2AKAP2, DIAPH2, KLHL22, ZC3HAV1L, ASS1, SLC1A5, BRI3BP, RRP1B, RBCK1, EEFSEC, SPNS1, STK39, PARP10, DCBLD2, SCO1, TRMT10C, GDE1, ALCAM, ZPR1, XPNPEP3, ECM1, RAB3D, LEMD2, AKAP12, ERMP1, MRPS16, TP53BP1, PLSCR1, PPP1R11, TFAM, GLUL, SVEP1, UGGT2, PPM1B, GPC6, NNMT, LDHA, PAM16, SSPN, COA6, ACOT7, RPS19, DPY19L3, RPS18, GSTM2, BCL2L12, NAGA, DNAJC9, NFATC4, NUP160, GAA, PANK4, NDUFA11, PML, DGLUCY, AGA, SOD2, COTL1, LIPA, COMMD5, SLC16A4, PLXNB1, DLG3, SVIL, CD248, ENO1, MTCL1, SNRPB2, NMD3, NCAPG, APOBEC3C, EIF4A2, DNM1, TMOD2, ITGB5, FADS3, SLC25A4, CHST14, HGF, CDIPT, MMP19, SEL1L, ALDH1L1, FAM162A, ATP5F1D, KDSR, SYNE1, GSK3B, TBC1D23, FAP, COG4, PRSS23, RNPS1, SLC27A4, LZIC, PPP6R3, MAN2A1, ARSL, PPIA, AKR7A2, TTC39C, CCDC25, TCF25, VPS41, DPY19L1, IDH2, VPS11, RND3, TOM1L2, PLPP1, EML4, CCDC80, WLS, DDX39B, PRKG1, PCNA, SDC1, SOAT1, TNPO2, IER3IP1, SIDT2, TEAD1, FHL1, SLC25A22, ADH1B, PDIA5, NDUFS4, ALG5, ACAT2, FAM20A, ACAD8, GAR1, STAT5B, GATD1, MACROH2A2, PEA15, LPIN1, RUSF1, FKBP11, BTN2A1, ECSIT, ADISSP, PTPRS, CASK, SLC1A3, ARHGEF17, GOPC, ZNF512, PITHD1, MCM4, RINT1, PFDN4, MTMR2, ALG11, LRIG1, MPDZ, TMED1, NDUFB8, MECP2, MAPKAP1, SNX4, KPRP, RAC2, VPS13C, ERI3, CDH13, HCCS, SEMA3C, PRG4, CCNY, RNF170, ASMTL, THSD4, DCK, TEX10, PSME4, TUBA4A, NCAPD2, LRRC8C, PRNP, MIOS, MTCH1, RPSA, CRNKL1, PTMA, SELENOM, MT-ND1, FDFT1, EPDR1, LSAMP, ELAC2, MAP2K4, PPAT, RASA2, OTULIN, MCM7, GALNT7, PEAR1, TTC7B, RPL22, DAB2, URGCP, NDUFB11, RBPJ, NES, PARP1, RRAS2, HSPA13, IFI16, EPHB3, CUL7, MTA1, SFXN3, HBA1, PTPRF, LAS1L, KIAA1217, TRAM2, DIS3, TRMT61B, PIK3CA, WASF2, DCD, PGRMC1, SSBP1, PFKL, INTS1, TRAF2, QPCTL, ACSL1, CUL5, ADAM15, MZT2A, ANGPTL2, NOP56, ATP6V0A1, OGFOD3, EXOSC5, LIMD1, ACOX2, PLCB4, FKBP4, ADH5, C4A, NPEPL1, ARFGEF2, MTOR, CD82, FNDC3B, GNPDA1, MPST, SPTLC2, ADI1, HBB, FRMD8, NAT14, CTSC, BTN3A3, MCFD2, HTT, ARF4, ITSN2, MRPL4, STX2, TIMM50, TOP2A, SUPT6H, APCDD1, VPS53, ASAP3, TMEM209, UBP1, COLEC12, EPB41L2, VCAN, TMEM87B, PCM1, SLC30A7, TMT1A, CSNK1A1, TMEM192, MPC2, NAALADL2, DTD1, ALDH6A1, CSNK2A2, LOX, BAZ1B, ENAM, GAS1, PLAT, LDLR, GRSF1, GTF3C4, SNX3, TMEM106B, IFT172, FTH1, NDRG3, PTPRJ, NME3, RHBDF1, SUN2, NRP2, EPHA2, SLC25A11, ABCC4, GK, ALPL, PPM1A, MARCHF5, PCYOX1, PLAA, MGLL
